Gene lists read by software from the paper's tables and supplementary files (Rummagene). Names were converted to human gene symbols, whatever the organism studied; row order is not kept.

Genes (6): CELSR3 F3 GAPDH NTF3 STARD9 TMEM130
Column: main.nxml--Gene

Paper: PMC11167363
